Gene lists read by software from the paper's tables and supplementary files (Rummagene). Names were converted to human gene symbols, whatever the organism studied; row order is not kept.

Genes (1306): A1CF, ABCB6, ABHD14A, ABHD14B, ABHD17B, ABHD17C, ABO, ACAT2, ACOT12, ACOT7, ACP7, ACSBG2, ACSL1, ACTL9, ACTRT2, ACVR1B, ACY1, ADAM19, ADAM20, ADAMTS10, ADAMTS13, ADAMTS16, ADGRD1, ADH4, ADIPOR1, ADORA1, ADORA2A, ADSS1, AGBL3, AGTR1, AHNAK, AHNAK2, AIPL1, AJAP1, AKAP1, AKAP10, AKT1, ALDH3A1, ALOX12B, ALOX5AP, ALOXE3, AMER2, AMZ2, ANGPTL6, ANKDD1A, ANKK1, ANKLE2, ANKRD13C, ANKRD23, ANKRD33, ANKRD39, ANKRD55, ANKZF1, AP4B1, APH1B, APLP1, APRT, ARHGAP11B, ARHGAP21, ARHGAP33, ARHGAP44, ARHGDIG, ARHGEF1, ARHGEF37, ARID5B, ARL4A, ARMC6, ARMC9, ARMH1, ARNT2, ARPP19, ARSG, ASB2, ASB5, ASCL1, ASRGL1, ATG9A, ATL2, ATOSA, ATP10A, ATP10B, ATP10D, ATP1A3, ATP4A, ATP5MK, ATP6V1C2, ATP6V1E1, ATP6V1E2, ATP8B4, AURKB, AURKC, AXIN1, B3GNT7, B9D1, BAIAP3, BASP1, BAX, BBS9, BCAT1, BCAT2, BCL2L13, BCL2L15, BECN2, BEST4, BFSP2, BID, BMS1, BNIP5, BORCS5, BORCS6, BPGM, BRD10, BRD2, BRPF3, BTBD19, BTG2, BTG3, BTG4, C12orf42, C12orf56, C17orf100, C19orf18, C1QTNF8, C1QTNF9, C20orf202, C20orf96, C21orf91, C3, C5orf52, C6orf132, C9orf153, C9orf57, C9orf85, CA10, CA11, CA12, CAB39L, CABCOCO1, CACFD1, CACNA1B, CACNA1H, CADM4, CALB1, CALD1, CALHM1, CAMK2N1, CAP2, CAPN15, CAPS, CASP3, CASP7, CAST, CBFA2T3, CCDC197, CCDC33, CCDC8, CCDC85A, CCDC86, CCDC91, CCER2, CCK, CCN4, CCND3, CCT4, CD177, CD244, CD27, CD44, CD48, CD5, CD70, CD79A, CD84, CD9, CD99, CDA, CDADC1, CDC37, CDC5L, CDCA4, CDH13, CDH18, CDH4, CDK5RAP2, CDKL5, CDT1, CEACAM4, CECR2, CELF2, CEMIP, CENPU, CEP112, CEP170B, CERS1, CFAP418, CFAP65, CFAP69, CGB2, CHD3, CHD5, CHFR, CHI3L1, CHIT1, CHMP2B, CHN2, CHODL, CILP, CIMIP1, CIMIP3, CIMIP4, CISD3, CKMT2, CLBA1, CLCN3, CLEC19A, CLEC2L, CLPX, CMPK2, CNBD1, CNNM3, CNOT6, CNOT7, CNPPD1, CNR1, CNTLN, CNTROB, COL4A1, COL5A3, COMMD1, COMMD8, COMP, COPB2, COPE, COPS9, COQ7, COX16, COX6B1, COX8A, CPAP, CPB1, CPNE8, CPPED1, CPS1, CPSF2, CPVL, CREB5, CRTC1, CRYAA, CSE1L, CSF2RB, CSGALNACT2, CSMD1, CTAGE1, CTBP1, CTC1, CTH, CTNND2, CTSB, CTSD, CTU2, CWC22, CWC25, CXADR, CYB5R1, CYBA, CYFIP2, CYP11A1, CYP11B1, CYP1B1, CYP3A4, CYTH2, DAP, DAZL, DBP, DCBLD1, DCHS2, DCLRE1B, DDOST, DDX24, DDX27, DDX49, DECR1, DECR2, DEFB127, DEFB130B, DEFB132, DEFB134, DERL1, DGKQ, DHDH, DHRSX, DIS3L, DLG2, DLGAP1, DLGAP2, DMD, DMRT1, DMRTB1, DMRTC2, DNAH9, DNAI2, DNAJB2, DNM1L, DNMT1, DNPEP, DOCK9, DOK7, DPH3, DRD2, DSCAM, DUSP16, DUXA, DYNLT4, EDDM13, EDN3, EEF1G, EFCAB6, EFEMP1, EGF, EHD4, EHMT1, EIF1, EIF2B3, EIF3G, EIF4E, EIF4G2, ELFN1, ELOVL6, EMP3, ENKUR, ENPEP, EPAS1, EPHA5, EPOP, ERAP1, ERBB4, ERCC6L2, ERFL, ERG, ERMP1, ERO1B, ESD, ETHE1, ETS1, ETS2, ETV2, ETV7, EXO1, EXTL3, FABP4, FAM161A, FAM178B, FAM234A, FAM43A, FAM43B, FAM9C, FAN1, FBLL1, FBLN2, FBXL12, FBXL17, FBXL22, FBXO16, FBXO17, FBXO47, FBXO5, FDFT1, FDX2, FER1L5, FER1L6, FEZ1, FGA, FGD4, FGF12, FGF21, FGFRL1, FGG, FHIT, FIGNL2, FKBP15, FKBP1A, FLI1, FLRT1, FLT4, FMC1-LUC7L2, FMO1, FMOD, FNDC3A, FNDC9, FOXL2, FRMPD4, FSHR, FSIP1, FSTL5, FTL, FUT1, FUT2, FUT3, FXYD1, FZD3, GABPB1, GABRB1, GABRB2, GABRG3, GAK, GALNS, GALNT15, GALNTL5, GALP, GAPDH, GAPDHS, GAPT, GAREM1, GARIN3, GAS7, GATA4, GATA6, GBGT1, GCNT1, GDA, GDF1, GGT1, GGTLC2, GIGYF2, GJC3, GLB1L, GLIS1, GML, GNPTG, GOLGA3, GOLGA6A, GOLM1, GPR108, GPR132, GPR137B, GPR153, GPR17, GPR62, GRAMD1A, GRHL3, GRIA3, GRIN2B, GRIN2D, GRM2, GRPR, GRWD1, GSC, GUCA1A, GUCD1, GUCY2D, GUCY2F, GYG1, GYPC, GYS1, HAAO, HABP2, HAS2, HAUS5, HAVCR1, HBA1, HBQ1, HCST, HDAC11, HDC, HECW1, HEPHL1, HERC1, HES3, HES7, HGFAC, HIF3A, HIPK1, HIPK2, HLA-DQB1, HLTF, HMGB1, HMGXB3, HNRNPL, HNRNPM, HOATZ, HOMER3, HPF1, HPN, HPS3, HS3ST4, HSBP1, HSD17B14, HSF2BP, HSPB6, HTR2A, HTR3A, ICAM4, ICE1, ICMT, IDUA, IER5, IFFO1, IFI27, IFITM10, IFNGR1, IFNLR1, IFT27, IGF1R, IGF2R, IGFL2, IGFLR1, IGSF22, IHH, IL17C, IL22RA1, IL22RA2, IMPA1, INA, INF2, INPP5D, INTS1, INTS9, IQCF1, IQSEC1, IRF2, IRGQ, IRS2, ISCA1, ISLR, ITK, ITPRIPL2, IWS1, IZUMO1, JCAD, JMJD7, KANK1, KAZN, KBTBD13, KCNAB2, KCNAB3, KCNB1, KCNF1, KCNJ14, KCNJ16, KCNJ2, KCNJ3, KCNN2, KCNN4, KCTD17, KCTD20, KDELR1, KEAP1, KIAA0753, KIAA1614, KICS2, KIF17, KIF26B, KIF2C, KIRREL2, KLHL12, KLRG2, KMT2B, KRT13, LASP1, LAYN, LBH, LCLAT1, LGI4, LGR5, LHB, LIMS2, LIN37, LINGO1, LIPJ, LMAN2L, LMTK3, LRATD1, LRCH1, LRFN3, LRIT3, LRP1B, LRP6, LRPAP1, LRRC75B, LRRTM4, LSG1, LSP1, LTBR, LUC7L, LUC7L2, LY6E, LY9, LYPD3, LYPD4, LYZL1, LYZL4, MACROD1, MAD1L1, MAFK, MAGEB17, MAGI1, MAML3, MAMSTR, MANSC1, MAP1LC3B2, MAP1LC3C, MAP2K1, MAP2K4, MAP3K2, MAP3K9, MAP4K3, MAPK13, MAPK7, MAPKBP1, MARK2, MAS1, MB21D2, MBD3L1, MBTPS1, MECOM, MED22, MED31, MED7, MEGF11, MEP1B, METAP1, MFAP4, MGA, MGAT1, MICAL2, MICAL3, MICALL2, MLANA, MLIP, MLLT6, MLNR, MLYCD, MMP1, MNAT1, MPC1, MPPED1, MPST, MR1, MRGPRX1, MRLN, MRM2, MRPL18, MRPL23, MRPL28, MRPL4, MRPL51, MRPS10, MRPS12, MRPS22, MS4A10, MSI2, MTA3, MTCL1, MTFMT, MTMR10, MTMR7, MTRF1L, MUC16, MUL1, MVD, MYBPH, MYCBP2, MYCT1, MYH1, MYL12A, MYO1F, MYO5A, MYO7B, MYOCD, MYOG, MYOM1, MYOM3, MYOZ2, NAA35, NAA40, NBAS, NBN, NCAM1, NCAPD2, NCCRP1, NCF4, NDC1, NDRG1, NDST3, NDUFA10, NDUFA11, NDUFAF6, NEB, NECAB2, NEIL2, NEK1, NEU2, NEURL1, NFIA, NFILZ, NFKBIB, NFKBID, NGEF, NHEJ1, NHLRC4, NID1, NIPAL4, NKAIN2, NKRF, NLGN1, NLRP5, NME4, NMI, NMUR1, NOAZFP, NOL10, NOL11, NPAS3, NPHS1, NR4A1, NRAP, NRSN2, NRTN, NSFL1C, NSMCE2, NTN5, NUCB1, NUCLEOLIN, NUDT1, NUP210, OBP2B, OCA2, OLFM1, OLFM2, OLFML3, OLIG3, ONECUT1, OPTC, OR10G2, OR2AE1, OR2Y1, OR2Z1, OR4E1, OR52H1, OR6B2, OSGIN1, OSGIN2, OTOS, OTUB1, OTUB2, OXER1, OXNAD1, P2RY11, PABPC3, PABPN1L, PAH, PAK4, PAMR1, PANK3, PANX1, PARD3B, PARP3, PARVA, PCBP4, PCDH10, PCGF2, PCGF6, PCNX1, PCSK5, PDCD11, PDCD7, PDE4A, PDE4D, PDE6A, PDGFRL, PDIA2, PDIA6, PDZRN4, PER1, PEX2, PFAS, PFKFB3, PGAM5, PGAP6, PGPEP1L, PHACTR3, PHF11, PHF14, PHLDB3, PIEZO1, PIEZO2, PIF1, PIGQ, PIK3CB, PIMREG, PIN1, PINK1, PINLYP, PIP4K2B, PITPNC1, PITPNM3, PITX2, PIWIL3, PJA1, PKNOX2, PKP2, PLA2G4A, PLA2G4E, PLAUR, PLD4, PLD5, PLEKHA2, PLEKHA4, PLEKHF2, PLEKHG6, PLEKHO2, PLK2, PLK3, PLRG1, PMIS2, PML, PMP2, PNLDC1, PNMA8A, PNPLA1, POLE, POLR1C, POU1F1, POU2AF1, PPAN, PPARGC1B, PPEF1, PPFIA4, PPP1R15A, PPP4R4, PPP5C, PRAM1, PRAME, PRDM16, PRDM2, PRELP, PRIMPOL, PRKAG2, PRKAR1A, PRKCE, PRKCQ, PRKG1, PRL, PROC, PRODH2, PROX1, PRPF19, PRPF8, PRPS2, PRR15, PRR18, PRR23A, PRR33, PRR35, PRTFDC1, PSD3, PSENEN, PSMB3, PSMB8, PSMD1, PSMF1, PSMG3, PTCH1, PTCH2, PTGDR2, PTH2R, PTPN22, PTPN5, PTPRN, PVALB, PXMP2, PXT1, RAB11FIP3, RAB12, RAB3C, RAB8B, RABAC1, RABIF, RAD21L1, RAD54L2, RALGDS, RAMACL, RAN, RANBP3, RANBP6, RANGRF, RARS1, RASGEF1A, RASGRF2, RASIP1, RASL12, RASSF3, RAVER1, RBCK1, RBM24, RBM42, RBM43, RCBTB1, RCOR2, RDH8, RESP18, RET, RETREG2, REXO4, RFK, RFTN1, RFX2, RGS11, RGS12, RGS17, RIC1, RIF1, RILP, RIMBP2, RIN3, RINL, RMDN2, RNF112, RNF125, RNF144A, RNF150, RNF166, RNF17, RNF207, RNF212, RNF220, RNF227, RNFT2, RNLS, ROS1, RPA1, RPL18, RPL22, RPL23, RPL29, RPL38, RPL7A, RPS19, RPS4Y1, RPS6KA2, RPS6KC1, RPS8, RRAS2, RRP9, RS1, RSAD2, RSBN1, RTN3, RTN4RL1, RUVBL2, S1PR2, S1PR5, SACK1E, SARS2, SASH1, SCARF1, SCEL, SCGB1A1, SCGB3A1, SCIN, SCN1A, SCN1B, SCN8A, SCN9A, SCNN1A, SCUBE1, SDCBP2, SDK2, SEC22C, SEC24D, SEL1L, SEMA4C, SEMA6D, SEMA7A, SEPTIN6, SERPINA10, SERPINA4, SERPINA6, SERPINF1, SETDB2, SFT2D1, SFT2D3, SH2D3A, SH2D5, SH2D7, SH3GL2, SH3PXD2A, SHFL, SIK1, SIK2, SIRPB2, SIRT2, SIVA1, SLA, SLAMF1, SLC10A5, SLC13A5, SLC15A1, SLC15A3, SLC16A6, SLC16A9, SLC1A2, SLC23A3, SLC24A4, SLC25A18, SLC25A26, SLC25A35, SLC25A42, SLC25A5, SLC26A1, SLC26A2, SLC27A2, SLC28A3, SLC2A6, SLC31A2, SLC37A2, SLC38A6, SLC38A8, SLC43A2, SLC46A2, SLC47A1, SLC51B, SLC7A2, SLC8A1, SLC8A3, SLIT3, SLITRK2, SLK, SMARCA2, SMG9, SMIM31, SMYD3, SMYD4, SNAI3, SNORC, SNPH, SNRPD3, SNX13, SNX29, SNX30, SNX8, SOD2, SOWAHD, SOX1, SOX12, SOX30, SP100, SPACA1, SPACA4, SPACA7, SPANXN4, SPATA13, SPATA4, SPECC1L, SPG21, SPHK2, SPINDOC, SPMAP1, SPOCK1, SPON1, SPON2, SPP2, SPRING1, SPTBN5, SQLE, SRBD1, SRCIN1, SRGAP1, SRRM5, SRY, SSBP2, SSTR5, STARD13, STAU1, STEAP1, STEEP1, STK16, STK24, STKLD1, STMND1, STN1, STON2, STPG1, STRA6, STX2, STX6, SUGP2, SULF1, SULF2, SULT2B1, SULT4A1, SURF1, SYCN, SYCP2, SYK, SYNE1, SYNGR4, SYNJ2BP, SYNM, SYNPO2, SYT17, SYT6, SYT8, TACC1, TAF5, TAF8, TAMALIN, TAP1, TAPBPL, TBC1D20, TBC1D2B, TBC1D31, TBK1, TCL1A, TCP1, TEAD1, TENM2, TEX101, TEX264, TFAP2B, TG, TGIF1, THBS1, THNSL1, THRB, THSD7A, THUMPD2, TIGD6, TINAG, TIPIN, TLCD2, TLR7, TMC7, TMDD1, TMEM107, TMEM108, TMEM109, TMEM132C, TMEM143, TMEM147, TMEM161A, TMEM175, TMEM178A, TMEM183A, TMEM184A, TMEM218, TMEM225B, TMEM247, TMEM44, TMEM53, TMEM65, TMEM74B, TMEM86A, TMPRSS5, TMPRSS6, TMSB4X, TNFAIP6, TNFRSF1A, TNFSF9, TNNI2, TPSAB1, TRAK1, TRAPPC1, TRAPPC2L, TRERF1, TRIB3, TRIL, TRIM22, TRIM4, TRIM5, TRIML1, TRIP10, TRMT5, TRPM1, TRPS1, TSR3, TST, TTC12, TTC21B, TTC23, TTC9, TTYH2, TUBA4A, TUBB4A, TULP2, TUNAR, TUT1, TUT7, TXNDC17, TYK2, TYROBP, U2AF1, U2AF1L4, UBAP1L, UBE2A, UBE2I, UBE2L5, UBL5, UBQLN3, ULK2, UNKL, UPB1, UPF1, UPK1A, USP17L2, USP28, USP29, USP3, USPL1, VAMP1, VAMP2, VAV1, VGLL2, VIP, VIPR1, VMAC, VN1R2, VPS37A, VPS37C, VWA5B1, VWF, WASHC5, WDR17, WDR33, WDR81, WIPI1, WTAP, WWC1, WWOX, XPNPEP1, XPOT, XPR1, XRCC1, XYLT1, YARS2, YPEL5, YTHDC2, ZBED1, ZBED5, ZBED8L, ZBTB16, ZBTB32, ZBTB42, ZC3H18, ZCCHC3, ZCCHC9, ZDHHC2, ZFAND2B, ZFAT, ZFHX3, ZFP37, ZFP62, ZFTA, ZGLP1, ZHX2, ZIM3, ZMAT4, ZNF134, ZNF18, ZNF211, ZNF256, ZNF26, ZNF264, ZNF280A, ZNF30, ZNF331, ZNF347, ZNF414, ZNF415, ZNF418, ZNF428, ZNF444, ZNF460, ZNF525, ZNF530, ZNF551, ZNF558, ZNF572, ZNF575, ZNF582, ZNF586, ZNF605, ZNF606, ZNF655, ZNF665, ZNF671, ZNF677, ZNF705D, ZNF761, ZNF776, ZNF787, ZNF792, ZNF805, ZNF813, ZNF814, ZNF831, ZNF84, ZNF845, ZNF883, ZNFX1, ZP1, ZSCAN25, ZSCAN4, ZSCAN5A, ZSCAN5B, ZW10
Column: 13027_2026_815_MOESM4_ESM.xlsx-Table_S7-Cleared_vs_partially_fully_persistent

Genes (17): ADAMTS20, AIRE, ARHGEF37, FAM81A, FBXL12, KIAA0232, LRP1B, PINK1, PLAA, RBFOX1, RGS12, RSBN1, SHFL, SNX30, SPOCK1, STK24, TRAPPC10
Column: 13027_2026_815_MOESM4_ESM.xlsx-Table_S10-GENES

Genes (13): CFAP410, DDOST, DOK7, GATD3, GTF2A2, IRAK4, LITAF, NID1, PPAN, PTPN22, SLC15A1, UBL5, ZNF883
Column: 13027_2026_815_MOESM4_ESM.xlsx-Table_S10-Unnamed_19

Genes (12): BCL2L15, BNIP2, CFAP184, GALNT15, GPR137B, KIF17, LOC105374355, LRRC19, PPAN-P2RY11, SNX13, TRPM2, ZFP37
Column: 13027_2026_815_MOESM4_ESM.xlsx-Table_S10-Unnamed_20

Genes (9): DNMT1, ICOSLG, LRRC3, MOB3B, OLFML3, RDH8, RFTN1, SLC26A2, SLC31A1
Column: 13027_2026_815_MOESM4_ESM.xlsx-Table_S10-Unnamed_27

Genes (17): A1CF, ARHGEF37, BMS1, CCND3, CECR2, CYFIP2, DLG2, DMD, GALNT15, IFITM10, MYCBP2, NAA35, PTCH1, RDH8, SCN8A, SLITRK2, U2AF1
Column: 13027_2026_815_MOESM4_ESM.xlsx-Table_S13-GENES

Genes (11): ADAM19, ANGPTL6, ANKRD33, ATP6V1E1, CIMIP3, CRYAA, ISCA1, LOC124903185, PPARGC1B, RET, RSAD2
Column: 13027_2026_815_MOESM4_ESM.xlsx-Table_S13-Unnamed_21

Genes (10): ACVR1B, BID, CSGALNACT2, GUCA1A, PDE6A, PPAN-P2RY11, RNF144A, SOX30, TNNI2, TUT7
Column: 13027_2026_815_MOESM4_ESM.xlsx-Table_S13-Unnamed_23

Genes (6): C5orf52, LSP1, MRPS10, SLC26A2, TAMALIN, TPSG1
Column: 13027_2026_815_MOESM4_ESM.xlsx-Table_S13-Unnamed_27

Genes (5): DAZL, LOC124903621, LOC124905027, MICAL3, P2RY11
Column: 13027_2026_815_MOESM4_ESM.xlsx-Table_S13-Unnamed_28

Paper: PMC13700139 (part 2 of 2)
